Paper: PMC12677968
Source: Rummagene, which extracts columns of genes from supplementary tables. Genes are given as human symbols even where the study used another organism, and not in the table's order.

Column: tlsr-36-3-197.nxml-TABLE_2-Compounds; tlsr-36-3-197.nxml-TABLE_3-Compounds; tlsr-36-3-197.nxml-TABLE_4-Compounds; tlsr-36-3-197.nxml-TABLE_5-Compounds; tlsr-36-3-197.nxml-TABLE_6-Compounds
Genes (8): C7, C12orf57, C6, C2, C5, C9, C3, C4A
